Paper: PMC6319343
Source: Rummagene, which extracts columns of genes from supplementary tables. Genes are given as human symbols even where the study used another organism, and not in the table's order.

Column: oncotarget-09-36929.nxml--IPSS-R
Caption: Of the total of 27 patients included in the study, in **1**  Characteristics of patients included in the studyVHRINTNDLRHRVL
Genes (5): DUSP3, HR, MLC1, NDP, INTU
